Paper: PMC11456441
Source: Rummagene, which extracts columns of genes from supplementary tables. Genes are given as human symbols even where the study used another organism, and not in the table's order.

Column: fgene-15-1483574.nxml-TABLE_1-Ensembl_ID; fgene-15-1483574.nxml-TABLE_1-Official_symbol
Genes (18): IGFBP3, IGFBP2, IGF1R, MAP2K1, RPS6KB1, IGFBP5, IGF2, IGF1, IGFBP4, MAP2K2, IGFBP6, EIF4EBP1, PIK3R1, IGFBP1, MAPK3, AKT1, IGF2R, MAPK1

Column: fgene-15-1483574.nxml-TABLE_2-Gene
Genes (6): AKT1, MAP2K1, RPS6KB1, IGFBP5, IGF1R, MAP2K2

Column: fgene-15-1483574.nxml-TABLE_3-Gene; fgene-15-1483574.nxml-TABLE_3-Ensembl_ID
Genes (18): NLGN1, LRFN5, ARHGEF2, PBX1, CNTN5, KIRREL3, RORA, NFIB, SLC24A2, HS3ST5, SLITRK5, IL1RAPL1, CTNND2, NXPH1, KCNC2, ITGA8, DMD, CSMD1
